Source: Rummagene, which extracts columns of genes from supplementary tables. Genes are given as human symbols even where the study used another organism, and not in the table's order.

Genes (7): CDH13, CORO2B, DDX21, MYO1B, PHLDB2, PKLR, SYT1
Column: Supplementary_Data2.pdf-1-Primer_name

Paper: PMC12576774
